Paper: PMC10629050
Source: Rummagene, which extracts columns of genes from supplementary tables. Genes are given as human symbols even where the study used another organism, and not in the table's order.

Column: 12931_2023_Article_2578.nxml--Gene_names
Caption: Proteins decreased in long surviving patients were Prostaglandin D**2**  List of protein differentially regulated in long surviving patients versus short surviving patients 1500 days after the diagnosisADAMTS13SERPIND1PTGDSOLFM1C7IGFBP7FBN1
Genes (7): OLFM1, C7, SERPIND1, PTGDS, ADAMTS13, FBN1, IGFBP7
